Gene lists read by software from the paper's tables and supplementary files (Rummagene). Names were converted to human gene symbols, whatever the organism studied; row order is not kept.

Genes (111): ACTA1, ACTB, ACTBL2, ACTC1, ACTG1, ALDH1A1, ALDOA, ALDOC, ANXA1, ARL3, BASP1, BFSP1, BFSP2, BHMT, CA2, CAP1, CARHSP1, CBR1, CCT2, CFL1, CRYAA, CRYAB, CRYBA1, CRYBA2, CRYBA4, CRYBB1, CRYBB2, CRYBB3, CRYGA, CRYGB, CRYGC, CRYGD, CRYGS, CYB5R2, DDAH1, DPYSL2, DSTN, DYNLL1, EEF1A1, EEF2, EIF4A2, ENO1, EPHX2, FABP5, GAPDH, GDI1, GDI2, GPI, GSS, HSBP1, HSP90AA1, HSP90AB1, HSPA4, HSPA8, HSPB1, IPO5, KPNB1, LDHA, LDHB, LGALS1, LGSN, MAPRE1, MIF, MT1X, MTPN, NAP1L4, NDRG1, NME2, NSFL1C, PARK7, PCMT1, PEA15, PEBP1, PFN1, PGAM1, PGK1, PHPT1, PKM, PLIN3, PPIA, PRDX1, PRDX2, PRDX5, PRDX6, RAN, RBP1, RPLP0, S100A4, S100B, SERPINB6, SOD1, SORD, SPTAN1, SPTBN1, STIP1, TBCB, TKT, TMSB4X, TP53I3, TPI1, TUBA1A, TUBA1C, TUBB, UCHL1, USP32, USP5, VCP, VIM, YWHAE, YWHAH, YWHAZ
Column: 12177_2009_9042_MOESM3_ESM.xls-human_lens_annotations-Unnamed_2
Caption: 2. The number of proteins identified, about 115, is less than another recent report [**3**]  (XLS 67 kb)

Paper: PMC2816815
